Paper: PMC4742831
Gene lists read by software from the paper's tables and supplementary files (Rummagene). Names were converted to human gene symbols, whatever the organism studied; row order is not kept.

Column: srep20584.nxml--Gene
Caption: differences were determined using the -2ΔΔCt method. Primer sequences for qPCR are given in **Table 1**  Primer sequences for qPCRIL-1βIL-6IL-10IL-11IL-17IL-19IL-27IL-33IFNγiNOSCOX2ARG1S100A8S100A9STAT3RPL32
Genes (11): RPL32 STAT3 S100A8 IL10 MT-CO2 ARG1 IL27 IL17A S100A9 IL6 IL11
